Gene lists read by software from the paper's tables and supplementary files (Rummagene). Names were converted to human gene symbols, whatever the organism studied; row order is not kept.

Genes (5): ASTN2, ARHGAP21, ACSF2, MAGI1, JCAD
Column: pone.0131572.pdf-7-Unnamed_5

Paper: PMC4504669
